Paper: PMC12665286
Source: Rummagene, which extracts columns of genes from supplementary tables. Genes are given as human symbols even where the study used another organism, and not in the table's order.

Column: nihms-2115808.nxml-Table_1-Antibody_target
Genes (6): PAX7, SOX9, CDH1, COL2A1, TUBB3, GFAP
